Paper: PMC12284641
Gene lists read by software from the paper's tables and supplementary files (Rummagene). Names were converted to human gene symbols, whatever the organism studied; row order is not kept.

Column: vdaf132_suppl_supplementary_tables_s1-s10.docx-2-Gene_symbol
Genes (29): B2M, CALR, CD274, CD276, CHI3L1, CIITA, CTLA4, HLA-A, HLA-B, HLA-C, HLA-DRA, HLA-DRB1, HMGB1, HPRT1, HSP90AA1, HSPA1A, HSPA4, HSPD1, IDO1, IDO2, PDCD1LG2, PTGES, PTGS2, SPP1, STAT3, TBP, TGFB1, TGFB2, TGFB3
